Paper: PMC8964710
Gene lists read by software from the paper's tables and supplementary files (Rummagene). Names were converted to human gene symbols, whatever the organism studied; row order is not kept.

Column: 41420_2022_Article_947.nxml--Proteins; 41420_2022_Article_947.nxml--YTH_family_proteins
Caption: the association and clinical characteristics between YTH family members and various tumors in Table **2**  Expression of YTH domain-containing proteins in various human cancersYTHDF1YTHDF2YTHDF3YTHDC1YTHDC2
Genes (5): YTHDC1, YTHDC2, YTHDF1, YTHDF2, YTHDF3
